Paper: PMC7082878
Gene lists read by software from the paper's tables and supplementary files (Rummagene). Names were converted to human gene symbols, whatever the organism studied; row order is not kept.

Column: Table_1.XLSX-1306_mirnet_mir-taregts-Gene
Caption: draw the network. A total of 1,306 gene targets were found (Figure 5 and **Supplementary Excel Datasheet File**)  Network and pathway enrichment of six human miRNA targets  Click here for additional data file
Genes (1219): PHF20L1, CDR2, ZNF621, SGO2, EMB, DR1, CHRNA5, MTHFD1L, CEP70, IFT80, CCDC88B, ZFHX4, SPOP, ATG7, PAQR8, TMED8, PTPRT, PPL, NUFIP2, TRMT10A, FHL2, CFL2, PDGFC, JAK2, ABI2, CCS, BRD7, CCDC88A, NUP205, YEATS4, FEM1B, TJAP1, BTRC, MAT2B, PTPRG, ACSL4, TMED5, PEBP1, STK40, IL1B, ZNF574, ARMCX3, SCAMP4, UBN2, HHIP, AMMECR1L, SUB1, RLIG1, HOXD13, UBTF, RPRD1A, PHF14, HOXA1, EIF4H, SOX2, CENPF, EFTUD2, USP1, CUL3, CFAP298, USF2, NOTCH1, YWHAZ, C2CD2, ARHGAP18, IL23A, EPHA4, RIN2, EPB41L2, SRSF11, DNAJC3, FN1, RCOR3, MIS12, DUSP6, GLI3, SPECC1, PSD4, DNMT3B, CAB39, TIMM17A, NHLRC2, H3-5, ZNF394, DESI1, SUPT6H, NELFCD, ZNF416, KLHDC8A, TM9SF4, RPUSD4, MDM4, HOXA5, GP1BA, FBLN5, API5, CNN3, TMEM119, BAMBI, ROBO1, CDIN1, CTNND1, M6PR, GTPBP4, N4BP2, AZI2, LRP1B, NUP54, GRK6, UNC119B, MAP2K4, PIK3CG, FAT2, CDH11, RB1CC1, CACNG8, FUT1, ZNF618, STRBP, TMEM63A, S1PR2, PARD6B, TP53, DNAJC8, ZNF217, REEP3, DLG4, RRP1B, SORD, ABCB7, EIF1, MCPH1, PHTF2, NUP58, OSBPL8, ARHGAP11A, TMEM67, TMSB4X, MAMLD1, GALNT1, SIRAL2, BIN3, GKAP1, GLB1L3, REEP5, UBE2I, CEP57L1, PRRT3, SLC41A3, CSGALNACT1, HIVEP3, UBLCP1, GPCPD1, MAPK7, RAP2A, CYP1A1, ADCY9, SLC2A3, VMA22, LMAN2, GNAL, POLR2H, ZC3HAV1, SMCHD1, NCOR2, ATP5MC3, SLC48A1, INO80D, SPRED1, TIMM50, CTDSP2, BBX, ZNF223, LPCAT1, JHY, TMEM109, JPT1, PIK3IP1, TPRG1L, TCF12, CRABP2, RAPGEF1, TFAP2C, AMPD2, CCDC59, HSPA4, IPCEF1, GSC, RLIM, TJP3, PDCD10, ICOSLG, WEE1, FBXO31, ERLIN1, PTPN12, FXR1, LITAF, MTR, MMGT1, TMTC4, HOXB13, PRDX1, PTPN1, MAPK8, ATOH8, ZDHHC11, MBD2, ZBTB8A, NPTX1, IKBKG, SYNJ1, RIDA, RTKN2, VPS37D, PAFAH1B1, RAP2C, AGER, SHCBP1, ROCK2, PLA2G4F, ACOT13, BCR, FYTTD1, HOXB3, RAB6A, TIAM1, CCNT2, CD3D, GEMIN5, ARHGAP19, DACH1, CCDC8, RIOK2, HOXA3, AXL, DENND5B, KMT5A, CASP2, GPR63, OSBPL3, BAZ1A, RASSF2, PANK2, PLEKHB2, MKRN1, PUDP, SGMS2, VPS8, ORAI2, FAM216B, ELOVL7, PLAGL2, PSMD13, PPP1R15B, AKT2, CNKSR3, TMEM70, DPYSL3, STX3, ZNF629, IGSF1, CELF2, DUSP3, IDNK, SLC4A2, GAS1, KCNQ2, RMDN3, NRBP1, CRLF1, CDCA7L, PIN1, PLSCR1, RPS15A, GRPEL2, DUSP1, PPP1R2, PEX11B, LMLN, NTMT1, ELAVL2, DGLUCY, PPFIBP1, LCA5, BTAF1, COX20, WDR77, AMPD1, ELOVL2, FOLR1, LSG1, CASP3, SEMA3C, NAP1L1, EIF4EBP2, CHDH, KLF11, TAF3, ANKRD1, RAB11B, SMAD7, ARPC5, ITGB1, ZNF614, PYGL, CARM1, NTF3, KHK, UGCG, SERPINE1, MRC2, BACH2, RAB3D, AGO2, ARFGEF1, EMP1, ACAA1, AKT1, FUS, RHOQ, PHF3, LIFR, PPP1R12A, PABPC1, ZNF540, C12orf76, MAP3K7, BKGD, TPR, KDR, PSME4, CAMSAP2, WDR13, FN3K, CSF1, DUT, CEP128, MNX1, EDNRA, CHPT1, RBBP8, JAG1, PARP15, TMEM145, GATAD1, SLC11A2, KIAA0232, CADM1, LEPROTL1, GPHN, PTPN14, SECISBP2L, EP300, KRAS, TMED4, SLC39A11, KLHL23, DCTN5, MT-ATP6, ERMN, SENP1, METTL2A, IGF2, PGAP4, KLHDC8B, TNFSF13, PALS1, FBRS, SFPQ, LYPD5, SOX7, MAL2, GTF3C2, C5, SFT2D2, RRAGB, HAUS3, TRPM7, ARPC3, SLC24A4, TLE3, PIP4P2, WWC2, MR1, ZNF878, ANO6, NLE1, NOP2, VDAC1, TCF15, SPARC, SLC35B4, KRT8, DNAJB9, RAB28, IGFBP3, ZFP36L2, BORCS5, PPM1H, ZC3H18, RBM17, KPNA4, NCBP3, EXO1, CNST, GOT1, WWC1, EHD4, RORA, BBS10, CNOT6, CPOX, PPP1R13L, MED12, DNMT3A, MREG, SYT15, AGTPBP1, IQCB1, BAG4, RELN, CHL1, ACBD3, CDC42, LIX1L, GPC5, TRA2B, KLK10, RPGRIP1L, FAM219B, MSANTD1, ARSK, JUN, C1GALT1, ATP1A2, MRPS14, FOXO1, ANKRD33B, CSTF2, ADPRS, FAM89A, HOXA13, NUDT4, GSS, PSIP1, HYCC2, RPS6KB1, QPCT, USP25, SLC35A3, NIN, SAPCD2, MAPKAPK5, ERBIN, CD59, MAP1B, BCL10, CCNG1, DENND11, C21orf91, XPR1, MSL3, TUBB3, ZNF460, SESN1, ABT1, ZRANB2, MYEF2, SHOC2, ACAD8, ZNF490, RPN2, TNFRSF13C, BDNF, ATRX, PHF20, FASN, CELF1, RESF1, INSIG2, PTPRD, CORO1C, FKBP1A, OSTM1, NUP37, SLC25A13, SLC4A1AP, IFT46, ITIH4, ZBED11, KLC2, MYBL1, ILF3, STAT3, CLPB, EEA1, ZNF583, RPN1, EZR, GFM2, RAB18, HK1, MNS1, ZNF592, GNL3L, LMNB1, AHCY, FKBP5, G2E3, EIF1AD, OMA1, FEM1A, NFIC, BLTP2, GPR157, RNF2, SIPA1L3, LSS, SELENOS, APPL2, PDK3, LACTB, DAZAP2, PLA2G4A, PBXIP1, TNS3, PRRC2C, MAPK8IP1, POC1A, RABL6, ALDH1A2, CCNE2, PTPRZ1, EFNB2, KLF4, TRPS1, NACC2, CIAO2A, TAF1D, OAZ1, MED1, CRKL, URGCP, E2F1, RRAGC, PHF1, PRKCZ, AMMECR1, ZEB2, CHSY1, SEC23A, MYLK, APRT, PTPA, TP53INP1, ZNG1B, PLCG1, SNRNP27, EXOSC2, XIAP, NAGPA, AHCYL2, C1QBP, MSN, CEP170B, NT5DC3, RDH11, ANKRD46, KANK1, MBD1, ZNF404, HSPA1B, LRRC8A, CDC73, BAP1, CEP19, MLNR, IRGQ, GPATCH8, HIF1A, CTSC, RUNDC3B, GATAD2A, DEPTOR, UNC13B, MARCHF5, LEMD3, TENM3, TRIM56, STT3A, CREB3, BSN, TTYH3, PKM, RPS9, SHOX2, FRRS1, GALM, BTC, P4HB, EIF2S1, CNBP, INPPL1, ONECUT3, CHFR, DVL3, ADAM12, STK38L, LIMD2, BATF2, SET, BCL2L13, SH3BP4, PLEKHA3, SFTPB, PROCR, DCUN1D4, ATG3, OCRL, DEK, PAFAH2, RAI1, RNF123, EMC3, PPP2R3C, SHBG, BCL2L1, PDGFB, ZNF708, ATP1B4, TGFB2, B3GNT5, TMEM25, FKBP1B, BIRC3, ASB1, IFFO2, SH3PXD2A, ATIC, VGLL4, CKAP4, PRKX, CNTLN, KIAA1191, PRRG4, DGAT1, KIAA1143, ATP5PB, JAZF1, TRIM2, ELL2, FAM3C, TDRKH, CPED1, FAH, IGF1R, PCGF5, COG2, SURF6, EBNA1BP2, STX16, PLAG1, VAC14, STPG1, BCL2, RASD1, DNMT1, MYB, WNT16, ZNF799, LPAR1, RTL8C, DPYSL2, ERMP1, BMAL2, TRAPPC12, NOS3, RALBP1, VASN, NSFL1C, DRC4, MBD5, ID4, GPX8, TPM4, GORASP2, CMAS, ACTG1, PRKCA, RAPGEF2, HLA-E, FSTL3, MCU, TNFRSF21, ELF5, IL1RAP, SNAPC1, SLC7A5, OPA3, AQP12B, USP9X, PIK3CA, SLC1A2, DLC1, TOR1AIP2, NUMB, TMX3, VEZT, SLC5A5, H6PD, NIPSNAP2, NSD3, AP5S1, PARL, PLA2G2C, ENAH, PPCS, HOMER2, WDR74, TENT4B, PLD2, HMGN2, SNRPA1, APOC3, TPD52L1, BLOC1S5, TPI1, TNFAIP2, POTED, MAPKAP1, STAP2, FAM168A, AQP11, FGFR1, FZD8, SON, ODAD3, TRIM66, SLC3A2, NOD2, MYC, TAF2, ERRFI1, TMEM179B, RLF, RPL15, SLC7A6, OPA1, IKBKB, POLR2A, WIPF1, XPO7, SNX4, KIF21A, BLTP3A, SERBP1, UHRF1, FOXO3, USP11, TRAPPC2B, EXOC6, DISP2, ZNF571, BTBD7, PUM2, CDK2, GOLGA8A, CUL5, CHGB, LRP5, KCTD10, TNS1, TCF7L2, ANP32E, TPP1, ZFP30, MAPK3, RPGR, INTS2, SP110, PTP4A2, SNX25, OXNAD1, BAK1, LAMC1, SF3B4, CLN8, RND3, ARHGDIA, NTRK2, PABPC3, ERP44, EIF4G3, EIF2AK2, BIRC5, KCTD11, LHFPL4, GDAP1, DCBLD2, ADIPOR2, VEGFA, MAP3K21, DNAJC2, NGRN, TCF7L1, HERPUD1, ACSL3, NCOA7, PRDX2, CARHSP1, SEPTIN9, CMTM4, RIOK3, CSNK2A1, UBE3C, CHMP1B, TCERG1, TGM2, ERBB2, NOG, SLC26A2, IFI6, NAT10, CALU, TENT2, RIMS3, USP31, TASOR, LRFN1, NCAM1, CHAF1B, WTAP, ETS1, LRP3, SKA2, SREBF1, RUNX3, MCTS1, MYCN, SPAG9, PHAX, ZFP91, NOMO1, ORC1, EXT1, KIF13A, UBE3A, BTG1, PHLDA1, TMEM74B, ZFPM2, RBM12B, INSYN2B, ZNF470, NDUFB6, CKAP2, RBPJ, KIF3B, CREB5, SRSF1, PPP6R1, KLF9, MLEC, PEAK3, KCNN4, PRDX3, ARF3, YAP1, PDK1, KLHL7, USP22, COL4A3, SFRP1, WDR37, KLHL6, HSP90AA1, SNTB2, ALKBH4, MAVS, EXTL3, NOP16, BCKDK, CFAP97D1, TFRC, ABHD4, FRS2, E2F7, LMBR1L, PLPP3, RAB15, PIAS3, CLPTM1, ASAP2, ARL2BP, YOD1, NXT2, UBE2D1, MOB3C, CMPK1, DDX54, BCAS2, DIP2C, MEAF6, POM121C, ZNF317, ADAT2, NETO2, HOXB5, E2F3, FLT1, NDST1, SLC6A6, DNAL1, STX6, IGSF9B, RAB3B, TNNI3, HSPA4L, AGBL2, SETD7, XRN1, FLNA, MON2, FZD4, SHC1, PSD3, KDSR, TBK1, FLVCR1, SERPINH1, SYMPK, ELAVL4, NF2, HNF1B, EZH2, UCHL3, NR2C2, ELOC, WDR1, SYNCRIP, ZNF318, ZMAT3, ENTR1, NEK7, AEBP2, PTPMT1, CDC6, LILRA2, SRP19, MINDY2, SLC25A15, BCL2L11, MMP14, APH1B, CARD8, NUS1, CYP2U1, PWP1, NFATC2, NR1D2, TTC7A, CDC14B, TXNDC16, CDCA4, SLC25A42, MTX3, POLR3A, CRIM1, SLC25A43, LDHB, NCSTN, PANX1, AKAP7, CBX8, FAHD1, ZFAND5, IER3IP1, CCN2, FOXRED2, ZFPM1, PTPN4, DNAJB1, TMEM106B, ZBED1, CYP8B1, METTL2B, HEY1, MTDH, PSMB1, CRLF3, SLC7A1, TTC7B, PFAS, OPRD1, YWHAG, BOD1L1, TNPO3, ZFHX2, COL4A2, OGFOD1, ESPNL, CENPL, TSPAN33, SND1, B3GALNT1, UBXN11, UBE2D2, WFDC6, NUDT21, FSCN1, ZBTB10, FZD2, CHPF, ODF2, EBPL, RTN2, THRA, NDUFB5, GK5, TBX19, CAB39L, TMEM170A, CSRNP3, EEF2, GHITM, CBX3, PPP1R18, IFIT1, TIMP2, NOB1, LSM12, CRY2, CXADR, NUB1, PHLPP1, SAMD11, C6orf47, GPRIN1, LEPR, ZNF329, NT5DC1, POU2F2, NLGN4X, CLEC2D, TUBB2A, CTNNB1, UXS1, CEP44, USP10, MST1R, OTX1, AJUBA, SNPH, UBXN7, USP46, SIRT1, ESPL1, C6orf89, AP3B1, SLC25A5, ABCG2, NCAPG2, PDPK1, YY1AP1, ADSS2, SCLY, BMI1, IL12A, OSR1, FHIT, DDX42, SYNPO, DDIT4, MOSPD3, KLHL20, NOLC1, SCD, UGDH, TUBB, GATA6, TFPI, RASSF8, SCAP, MED8, IRS1, COL6A2, CLDN1, AVPR1A, KIAA0513, TUBA1A, PAK2, ALMS1, TAF15, MKNK2, LHFPL2, PIGB, DGKD, THUMPD1, MFSD8, ZNF785, ELMO2, CREBZF, ZNF502, NR4A2, RCN2, NPPB, MXD1, SH3D19, BDH2, PMAIP1, PPM1G, ZNF445, DVL1, PHB2, UBQLN1, ENOPH1, ADGRV1, LPIN3, DOK7, DPY19L1, H3-3B, HSPA8, ZNF268, GOLGA4, YES1, CYP20A1, SP1, TMEM101, TSC22D2, GOSR2, SAMD4A, FBXO8, TIMM8A, SEPTIN7, EBAG9, ACVR2A, ZEB1, CDK19, COX7B, KXD1, CA6, UBE2Z, SPATA2, TGFB3, PAICS, ZSCAN25, SUZ12, GLOD4, RHOA, PRKCB, RPS29, HNRNPF, MRE11, USP6NL, MALT1, GATA4, GSR, CDKN2B, CDK8, ATP6V1E1, IQCE, TACO1, KLHL42, XPNPEP3, CRK, DNAJB6, NT5C2, CRIPT, F3, NCOA2, MTPN, RAB10, AHCYL1, GEMIN2, MLLT10, PPM1D, COL12A1, SEC24C, ZNF280B, SERTAD2, ZBTB20, PNRC2, PRPF8, CDKN1B, PHACTR2, MTF2, HFE, IL17RA, SERP1, USH1G, SDC1, TMT1A, CCDC32, BCL6, PTEN, SF3B3, TNPO2, LYPD6, COPA, TMEM127, PTPN13, ACVR2B, AGPAT5, DNAH11, QKI, HINFP, SEC24A, PKD1, HK2, PARP1, MAP3K8, TBC1D5, RNF213, PGM2, EFNA1, LIMA1, POC1B, CIP2A
